Source: Rummagene, which extracts columns of genes from supplementary tables. Genes are given as human symbols even where the study used another organism, and not in the table's order.

Genes (21): ACTB, GP1BA, MPL, ETV6, GFI1B, ITGB3, IKZF1, ANKRD26, TUBB1, NBEAL2, STIM1, FLI1, GNE, MYH9, VWF, ABCG5, WAS, CDC42, FYB1, RUNX1, RBM8A
Column: main.nxml-Table_1-Responsible_gene

Genes (20): ETV6, RBM8A, ITGB3, GP1BA, ABCG5, GNE, RUNX1, FYB1, STIM1, IKZF1, ACTB, CDC42, MPL, MYH9, VWF, NBEAL2, FLI1, GFI1B, TUBB1, WAS
Column: main.nxml-Table_2-Patient_and_gender

Paper: PMC12145701
